Paper: PMC12155528
Gene lists read by software from the paper's tables and supplementary files (Rummagene). Names were converted to human gene symbols, whatever the organism studied; row order is not kept.

Column: ijms-26-05164.nxml-Table_2-Genes_Liver_Diseases
Genes (6): PNPLA3 TM6SF2 GCKR MERTK HSD17B13 MBOAT7
